Source: Rummagene, which extracts columns of genes from supplementary tables. Genes are given as human symbols even where the study used another organism, and not in the table's order.

Genes (146): ACACA AKR1C1 ALKBH5 ALOX12 ALOX12B APOL6 ATG13 ATG16L1 ATG2A ATG4B ATG9B ATP6V1G2 BAG3 BCL2 BCL2L1 BID BIRC5 C5AR1 CAPN2 CASP1 CASP3 CASP6 CASP8 CAV1 CCL11 CD2 CD36 CD55 CD72 CDH19 CDKN2A CHMP2B CHMP6 CHMP7 CR2 CSRP2 CTLA4 CTSB CTSD CX3CL1 CXCL1 CXCL10 CXCL13 CXCR4 CYCS DAPK1 DAPK2 DDIT3 DLAT DLC1 DRD4 DUOX1 EIF2S1 ENPP2 FDFT1 FKBP1B FLT3 GAA GABARAPL1 GABARAPL2 GDF15 GLS GPSM1 GPX4 GRID1 GSS GZMB HAMP HDAC1 HDAC6 HS3ST2 IKBKB IL7 IRF1 ITGA3 ITGB1 JDP2 KIAA1671 KIF7 KLRD1 LAMP5 LHX6 LRRC17 MAP1LC3B MAPK9 METTL25B MMP12 MYC NCKAP5L NFKB1 NFS1 NIN NKX2-3 NLRC5 NLRP1 NOS2 NRG1 NRG3 OLFM2 PCDHB2 PGM5 PLIN4 PRKAB1 PRKACA RAB7A RAF1 RBCK1 RGS19 RIPK3 RPP14 RPS6KA1 RPS6KB1 SCG2 SELENBP1 SERPINA1 SERPINE1 SESN2 SFRP4 SIX2 SLC25A5 SLC2A3 SLC39A8 SLC4A4 SMARCA1 SQSTM1 SYNGR3 TAGLN TERT TFAP2C TGFB2 TLE6 TMEM154 TMPRSS11E TNFSF10 TNS1 TRADD TRAF2 TRPV4 TSC2 UBE2H UCHL1 ULK1 ULK3 UPK3B YTHDC2 ZKSCAN2
Column: mmc2.xlsx-Table_S2-Unnamed_3

Paper: PMC10829884
